Paper: PMC11897482
Source: Rummagene, which extracts columns of genes from supplementary tables. Genes are given as human symbols even where the study used another organism, and not in the table's order.

Column: fimmu-16-1499590.nxml-Table_1-Antigen
Genes (5): CD19, GPRC5D, KLRK1, SDC1, TNFRSF17
